Paper: PMC9378824
Gene lists read by software from the paper's tables and supplementary files (Rummagene). Names were converted to human gene symbols, whatever the organism studied; row order is not kept.

Column: Table_2.XLSX-Sheet0-Unnamed_1
Caption: by positive or negative z-scores, respectively, as illustrated in Figure 5 and summarized in **Supplementary Table 2**  Predicted upstream regulators  Click here for additional data file
Genes (1397): HTRA1 TTYH1 COLQ ZBED2 IL10RA RANBP10 TBX4 FOLR1 FOXL2 ARHGAP31 EGR1 RCOR2 IFNA4 POMGNT1 EIF4EBP2 CHRM1 RFNG IFNAR2 MYO9B CYB5R4 PDK2 GLI1 FSHR CRABP1 RPL13A PPARGC1A EP400 BTK FGFR2 CKS1B AREG FBXO32 SIN3A EHF OSCAR FAS CA2 TYROBP IFNA17 COL6A1 DYRK1A TGFA TUBB1 BMI1 CSF3R NOTCH1 MAP3K12 IL11RA CDX1 GNA12 NFIX CDCA2 RUNX2 URGCP FOXM1 PRKD1 CDKN3 GMNN NR1H3 ATF7IP SIX2 RNF187 FGFR1 PRKAA2 LRAT GZMB BRCA1 CEACAM1 NELFCD SHC1 GABPB1 IFNL3 ACKR3 IFNA6 PPARA IFNL4 TBX5 IL10 BHLHE41 CSF1R CBFA2T3 DPY30 MKNK1 SRF CDK11B NFKB1 USP22 THBS4 NMU CIC IL17A CCL3L1 EVX1 ID2 NONO STK11 TRAF2 CLEC12A DMD ENPP2 IRF6 LDB1 VCAN PRDM16 F7 REL OXTR TBK1 IKBKG TPH1 DPF2 IRF7 FRZB OLIG2 S100A9 CEBPB ANO6 MARCHF6 RELA NEFL LATS2 SOX9 S100A8 DUSP1 HOXC8 PDGFA IL1B TFEC ZNF598 RAG2 SBDS SOX6 TAL1 RB1 RGS4 PRKG1 FBXO4 CBX7 CD3E MRTFB FLI1 HOXA9 TUT1 WNT1 MGLL RGS1 SMYD3 THRB SOCS1 MBNL1 TSLP ARNT2 PRKCA CDK20 NCOA2 PDHA1 EAPP NASP SOCS6 FOSL1 PSEN1 NELFA FOXA1 SENP3 ATP2B2 PA2G4 ITGA11 GNA15 CFD GADD45G PNKP NKX3-2 PHF20L1 TFCP2L1 ISL1 NKX2-5 MYH10 IL4R CASR RECK NCOR2 COMMD1 ARID1A KCNA3 ST8SIA2 HNRNPK TFAP4 BTNL2 TOB2 SULF2 RRAD DSCAML1 SPI1 CBX5 EFNA5 MYF5 SATB1 RC3H1 SEMA5A NPNT IL6 PTPRA TUNAR CDKN2A TXK NCF1 BRD4 MBD1 AHR ZNF384 TNNI3 CRH ELANE ADORA2B SMARCA2 BMP6 PRKAR2B RUNX1T1 PHB1 SCD HSP90B1 TGFB1 MAP3K14 MPO POU2AF1 CCR3 ADAMTS12 LGALS12 PTK2 CUX1 POU4F1 KLRC3 SMAD3 PAX6 CERT1 TRAF3IP2 LCP2 LTBR MECP2 PHF21A ELF4 E2F3 HMGA2 TSC1 PIM1 RAD51AP1 ACVR2A CBX1 GJA1 IL13RA2 MYD88 NMNAT1 ADCYAP1 ASAH1 APLN MTF1 PRAG1 HMGXB4 PPP2CA EIF3E CHKA CSF2 S100A6 ZFP36L2 CHD8 IFNA16 FOXA2 OSR2 IFNG ADAMTS3 SKP2 MERTK RPTOR PF4 IFNAR1 CD2 ZNF395 DICER1 EGLN1 ANXA7 IFNA7 ZEB2 PLIN2 NOTCH4 EMD PIK3CA PATZ1 SCIN ZNF322 ARRB1 CHFR ZNF410 PRLR PLK1 GAN SPHK2 DTX1 GTPBP4 WNT5B ACTB DNASE2 PURA FOXP3 GAPDH MYF6 TBX2 CHMP3 CYP19A1 DKK3 NAGLU MEF2A TEAD2 VDR WNT3A AIMP2 PIN1 MACROH2A1 DSCAM HMGA1 NLRP3 SNAP23 DDX20 SOX1 CGAS TYK2 PTPN6 MTF2 LHX5 GABPA RAF1 GDF11 PRDM5 MYH11 UBE2L6 PLAC1 RAB1A FGF7 MET IRF3 CTSK RUNX3 SLC15A4 RGS10 PDPK1 GON4L SOCS3 NFAT5 IL6R L3MBTL1 BCLAF1 IL18 SOAT1 SMARCE1 ID4 BID BTG3 CYP2E1 CCN5 INHA YAP1 GSTP1 ACSL4 TLR9 DUSP11 NRXN1 BMP7 MAPT PDGFB SP1 YBX1 PRKAA1 CD44 ZEB1 TGFBR2 LMX1B IL5 HMGN1 HMGB1 ACKR2 ALOX15 BGLAP CEBPE MITF IFNL2 ELF3 TERT GFAP CCL5 RTN4 CYP1A2 AGTR1 ASXL2 APC SIM1 NR2E1 CCNDBP1 TCF3 PAK2 GSTA4 BCOR IGFBP7 LMAN1 KRAS PRKDC OAZ1 RIPPLY3 TFRC SLC9A1 PTGES RETNLB NFE2L2 CMKLR1 ADAM12 KIDINS220 PIK3CG NR4A3 HYAL1 RUNX1 ELN USP4 ETV6 RORC HOXD12 MYOCD HRAS STAG2 DNAJC5 RPSA FREM1 TCF4 EMX2 CITED2 DACH1 PLAGL2 ZNF148 FOXC1 IFI30 TEAD3 SLC4A2 EIF4EBP1 SALL4 HSPG2 TNFSF10 GSX2 IL33R GAST DAPK3 UXT UGDH FLT3 EDA CCDC88C REM2 ITGB2 FUT8 HVCN1 CX3CL1 BMP2 DLX2 TSHR LTA ACKR1 LAS1L HMGB2 CENPU PTH1R NELFE EIF4G2 DLX1 CNR1 NAE1 BMPR1A CPEB3 HOXA4 ITK FES YY1 DNMT3A IFNA8 ERBB3 EBI3 LRRC8C NEIL2 PLCD4 IRF4 PGR CHRM3 HGF FGF1 EIF4E PIM3 RIPK2 SUPT16H IHH VENTX ADRA1B TLR7 TCF21 FGF19 AGT JAG1 RLN2 CD40LG TNF GUSB ING1 SMAD5 ZC3H12A CPE CYP1B1 ETS1 IFNA21 NUP155 CCND3 DGAT1 CDON HNF4A EIF4H NEUROG2 NUMB PHEX TICAM1 NFKB2 TAP1 NR1H2 GPR34 NR5A2 PSMC3IP RRP1B ANK3 CD5L TNK1 DNMT3B MTNR1B PRKCH EPHB4 NEUROG1 VPS33B TRADD BRD2 DNM1L KDM5B H2AZ1 IFNA14 NPC1 MAP2K2 SERPINF1 KLF4 TOB1 GPRC6A DNAH8 PDK1 CTSG FOXO3 RXRA NDN STK24 EFNA1 IL11 KDM1A CNOT7 IRAK4 ZBTB7B SETD7 SMARCA1 CCL2 SOST STAT6 GFRA1 VIP BRD8 PDGFC RNF125 MYC IQGAP2 PPM1B PROCR SCN10A RPRD1B ORMDL3 SLC19A1 CLEC1B JUN OGT STAR STAT5A NFATC2 HSPB1 SOX4 TRPS1 CBX3 NCOA3 FOXA3 E2F8 COL9A1 CLEC4G ST13 TASP1 RNASEL MRTFA PARP2 TCL1A MEF2C DDB1 SAMSN1 NF1 IFNA2 SND1 IL24 HIF1A SFTPA1 STAT4 GLIS2 ELAVL3 TXN2 PTGER4 CKS2 L2HGDH PARP14 OSMR OR51E2 RAB22A UBA7 NGLY1 SRD5A1 PRKCD CKAP2L IL15RA UBR2 C1QBP HCAR2 PPP4R3A XRCC5 TWIST1 CSF1 ZFP36 DLL3 DYSF KDM3A FBXW7 PECAM1 GPD1 VWF SPHK1 EZH2 PRRX1 PRSS2 KDM2B SOD2 CDC37 ADRA1A EP300 TSC2 IFNA5 GATA4 IL7R LEO1 STAT5B ERG DIO2 CUZD1 CBFB KCNJ12 PAX3 CHADL GFPT1 EPOR POU2F2 PTEN ERRFI1 NCOA4 BNIP3L REST TGFB1I1 PER1 ATOH7 ILKAP GRIN3A IGF2 MYOD1 IRS1 DLGAP3 ID1 GNA14 FGF8 PRNP LGI1 DIAPH1 IL3 GIP LMNA CHD4 JUNB APOA1 TCF12 UBE3A HMOX1 PDYN HOXD8 BRAF SSTR5 RITA1 ADAM17 TLR4 POU2F1 SMARCC1 ZFP91 IGF1 SAV1 CXCL12 RNF14 GRN NCOR1 MAP3K8 PPM1D SMARCA4 LDLR PMS2 HOXB13 BMP15 CTNNB1 DMP1 PLK2 CUL3 FOSL2 BCAR1 IFNW1 LLGL2 PPIF DNMT1 HIP1 GFI1 DENND1A CCNE1 NEDD9 BCL2L11 ESR1 NKX2-3 PBRM1 CCKAR MMP9 PRL HELLS S100B PML STING1 NFIB SNX27 ZNF281 KISS1 SLC9A3 IL13 F3 KIT MAP3K5 NGF ITGA9 ARHGAP21 DDI2 ZBTB17 HNRNPA2B1 AIP NDP CD9 MXD1 MAPK14 TRPV4 MRPL12 DIDO1 VEGFB CISH DGCR8 SUMO3 PNPT1 ATP8A2 IFNL1 CEBPD QKI RPLP0 SFPQ NQO1 FBN1 PPP2R2C CFI ZNF202 MOGAT1 KAT7 PFKFB4 MRPS18B ABCA4 CELSR3 G6PC3 GDNF HOXA11 KLF5 PPARD BMPR1B DDIT3 HDAC11 TRIM58 RBCK1 NTRK2 PMEPA1 EIF2AK2 TREM1 NFKBIA MZF1 PTPRJ MAPKAP1 LSM1 EED ITSN2 FCGR2A CAVIN1 TASL BIRC5 CARD9 HPGDS MED13L IFNK IRF5 FOSB SOX11 ZBTB10 AFP MFAP5 CCRL2 THBS2 CDK4 PTHLH MAPK1 SOX8 MBD3 PLSCR1 KLF2 PIAS1 CREB1 SLC39A4 MSC IL22 RAG1 ATN1 NSD2 PIK3C3 RNF216 STK35 TCIRG1 QRFP MXD3 RARRES2 BAX CXCR4 RGS18 RABL6 NR3C2 ETV5 SLC30A3 SPRY1 MYB APP ABCB4 EEF1D MAP3K1 PRPF19 CBFA2T2 FREM2 PDX1 GNAS CBX8 SH3TC2 KIF4A PLA2G1B WTAP SOX3 JUND PAX4 USP18 CLDN7 IRF2 HEY2 FBXW11 USP1 CCND1 PLA2G2D SMAD1 SP3 TGFB2 KLK4 CYP2J2 PPARG TNFRSF1A POU5F1 CDKN2C MYOG LIN28A G3BP1 SKI NKX2-1 PGF LCK SGK1 DOCK8 ANXA1 BHLHE40 C2CD5 GAB3 MED12 IKBKB HTR4 SLC16A2 CCAR1 NPPA PLCG2 HIC1 EGFR DMRT1 CALCRL MED1 ADAM10 PTPRF HAS1 FLT3LG FGFR3 TDP2 IFNB1 PER2 HSD11B1 DTNA KCNJ6 TGM2 MST1 IKBKE CASZ1 PIAS2 KSR1 SKA3 LIF PTGS2 ADIPOQ DAXX TREM2 CD99 ACSL6 RASSF1 RNASEH2A SIRT2 CAMK2G LHX1 CSF2RA HAVCR1 CNR2 IL4 SRSF2 EFNA4 NXF1 DUSP5 TNFRSF11A ISG15 RNMT CLEC10A MAPK9 KAT6A TP53 MEDAG LATS1 PTPRU PDLIM2 IL2 IL21 DKK1 TSHZ3 FOS PAX5 RORA RAC3 PPP4R3B CDC27 KDM4D IFI16 CALCOCO1 UBR1 CEBPA PAK1 E2F4 BAIAP2 IFNLR1 SULF1 ADCY7 ACTN4 CDC73 MAPK3 COPS5 DLX3 STUB1 PTPN1 LYN EIF4E2 ITGA5 EIF4B TP73 EHD1 SCX LEP MCF2L CD40 SNCG RNASEH2B RB1CC1 ZNF613 ITGB1 HDAC2 NCK1 IFNA10 GRIA2 HBEGF SHCBP1 CCDC62 VEGFA RAD54L2 TGFB3 PTOV1 MXD4 PIP5K1A EDN1 ADCY2 PXN AIRE TRIM37 PPP2R5C PRMT5 PTGER2 IL33 STAT3 PRDM1 HDAC1 MAP3K7 KDM6B IL15 NOTCH3 DPH1 MYBL2 SMAD4 CCNC IFIH1 NRG2 SOS2 HDAC3 FZR1 IFNE ICAM1 GATA1 FOXP1 TAB1 TLN1 CCR2 ITGA1 ZFHX3 SMOC2 TSC22D3 ERBB4 NFASC NUPR1 KPNA2 H1-6 TRPV1 PROX1 CHUK MAP2K1 FOXF2 TEAD4 TNFSF11 IKZF2 GATA3 GPER1 PCDH11Y GDF2 ELL2 IL1A SCTR IL7 ZMPSTE24 MPZ ADRA1D CSF3 PPP3CA PSMB11 HOXA3 MED13 DHX9 GFRA2 TNFSF13B SOS1 FZD9 BAK1 EWSR1 ESR2 MAPK8 DEK BCL6 FNIP1 GSTO1 PARPBP COP1 PSMA7 EBF1 TOPBP1 AIM2 HLA-A HOXD9 ZNF106 EPAS1 PKNOX2 POR UBE2I PTF1A GNAQ SMARCA5 DIO3 EEF1A2 SHOX CNTF PAPOLA ELK4 NFYB PAF1 FGF20 LEF1 BCL11B PRKCE DIRAS3 NRG1 PLXNB1 SMARCD3 RARA TNFSF12 BMP10 EFNA3 SUMO2 OGA TRPV5 SMO MTOR INHBA E2F1 IKZF3 FOXO4 NCSTN RHO EREG ATF3 RBX1 PSMC3 MMP7 NOD2 EGR4 CNPY3 IL27 SFRP2 MTNR1A FEV LEPR AKT1 SOD1 TEAD1 MBP SAMHD1 ZBTB1 PTPN2 SIRT1 ATP1B1 DLG4 ABCG1 JAK2 ETS2 GRK2 HDAC5 HCFC1 VAV3 ELAVL1 EIF2S1 ATXN3 CARM1 TNFRSF1B PCLAF AMHR2 AGER E2F7 CIP2A H3C6 FADD NAMPT CLOCK EXT1 SASH1 SLITRK5 CD38 RIGI PTCD1 CRYAB NFIC TET1 DTNBP1 THPO RACK1 GATA2 EOMES PAX7 NR3C1 ASF1A SLC25A13 BDNF HDAC4 PIEZO1 GLI3 AR FBXO2 RBL2 HEYL ALX3 IRF8 TLR3 ITGAL ZFP57 PIM2 MOG HAND2 TREX1 GAB1 CTNNBIP1 FKBP10 CCN2 DLK1 SOX2 BMAL1 GJC2 MAVS NLRC5 DCAF1 TET2 KCNJ10 RELB INSIG1 TRIM24 FHL1 NKX3-1 BMP4 ONECUT2 HSP90AA1 PLAG1 CDH11 VAV2 PTH FMR1 HOXA1 ELOVL3 LIN9 TRIP12 CGA AGPAT2 GATA6 PTX3 SNCA MEX3A INHBB POSTN TFPI2 FGF2 CDK12 LEFTY2 SEL1L WT1 HTT ZBTB16 TBX1 BCL2L1 AOC3 S100P BICC1 KDM3B SNAI2 SGPL1 MBD2 BLM RARG CXCL8 SMAD2 HIPK3 ACTL6A PKD1 SMAD7 ADA TP63 RET KMT2A POLDIP3 RXRB PEX19 HAND1 HEPH EGR2 ULK1 CERK KCNE3 ID3 ASGR2 SHH AGR2 F2RL1 CDKN1A CREBBP SPIB PTCH1 RBPJ STEAP3 CLDN6 BARX2 TBL1X KDM4C HLX OSM CCL11 FANCG SV2A BSG PTGER1 APOB PCYT1A WWTR1 FBXO31 SNX17 PLAU EGF C9orf72 NRAS AMH NRIP1 KDM4A IRGM IRF9 PDIA4 CD28 SFRP4 MSN FUT4 FOXO1 IFIT1B CIDEC NSUN6 FYN IRF1 TFDP1 APOE SMARCB1 ERBB2 KEAP1 ANKRD17 CYP1A1 PSAP ASCL1 TBX3 PARP9 STAT2 ITPR2 FGF9 SDC4 ZGPAT PLK4 AP1M1 INSR F2 DCX IKZF1 USP12 STAT1 GNAI2 PARP1 MED6 CD36 TGFBR1 RNF31 NPC2 CDK19 TLR2 PCBP2 LMO2 IL1RN RARB WNT5A NOTCH2 JAK1 TAF4 BSCL2 ATF2 ILF3 ZC3H12C GRIP1 FFAR3
